Paper: PMC11502823
Source: Rummagene, which extracts columns of genes from supplementary tables. Genes are given as human symbols even where the study used another organism, and not in the table's order.

Column: 41598_2024_75400_MOESM1_ESM.pdf-1-Unnamed_0; 41598_2024_75400_MOESM1_ESM.pdf-2-Unnamed_0; 41598_2024_75400_MOESM1_ESM.pdf-7-Protein; 41598_2024_75400_MOESM1_ESM.pdf-8-Protein; 41598_2024_75400_MOESM1_ESM.pdf-9-Protein; and 2 more
Genes (25): ABL1, AKT1, AKT2, BRAF, CDK2, CSF1R, EGFR, FGFR1, IGF1R, JAK2, KDR, KIT, LCK, MAP2K1, MAPK1, MAPK10, MAPK14, MAPKAPK2, MET, PLK1, PRKCB, PTK2, ROCK1, TGFBR1, WEE1

Column: 41598_2024_75400_MOESM1_ESM.pdf-3-Protein; 41598_2024_75400_MOESM1_ESM.pdf-4-Protein; 41598_2024_75400_MOESM1_ESM.pdf-5-Protein
Genes (24): ABL1, AKT1, AKT2, BRAF, CDK2, CSF1R, EGFR, FGFR1, JAK2, KDR, KIT, LCK, MAP2K1, MAPK1, MAPK10, MAPK14, MAPKAPK2, MET, PLK1, PRKCB, PTK2, ROCK1, TGFBR1, WEE1

Column: 41598_2024_75400_MOESM1_ESM.pdf-6-Protein
Genes (8): CDK2, CSF1R, EGFR, KIT, MAPK10, MAPK14, MET, PRKCB
